Paper: PMC6484273 (part 2 of 2)
Source: Rummagene, which extracts columns of genes from supplementary tables. Genes are given as human symbols even where the study used another organism, and not in the table's order.

Column: jad-68-jad181085-s003.xlsx-Supplementary_Table_3-Unnamed_19; jad-68-jad181085-s001.xlsx-Supplementary_table_1-Unnamed_19
Caption: brain region. The “AD-specific expression profile” for all four brain regions is provided in **Supplementary Table 3**  Supplementary Table 3  Click here for additional data file
Genes (319): ABLIM1 ACTB ACTG1 ADD1 ADD3 AHCYL1 AHNAK AKAP11 ALDH2 ALDOA ALDOC ANK2 APLP1 APOD ARF3 ARF4 ARGLU1 ARL6IP1 ARL8B ARPC2 ARRB1 ATP1A1 ATP1A2 ATP1B2 ATP2A2 ATP5F1A ATP5F1C ATP5ME ATP5PO ATP6AP2 ATP6V0E1 ATP6V0E2 ATP6V1A ATP6V1B2 ATP6V1E1 ATP6V1G2 B2M BASP1 BCLAF1 BEX1 BEX4 CAMK2B CAMK2N1 CAMSAP2 CAP1 CCDC92 CCNI CD81 CDK5R1 CELSR2 CFL1 CHN1 CLDND1 CLTA CNBP COX5A COX6A1 COX6C COX7A2 CPE CRYAB CS CSRP1 CSTB CTBP1 CTSB CYB5R3 CYFIP2 DAZAP2 DDAH1 DDX17 DDX24 DENND5A DIRAS2 DKK3 DNM3 DPP6 DPYSL3 DUSP1 DYNC1LI2 DYNLL1 EEF1A1 EEF2 EFHD1 EFR3A EIF1 EIF3H EIF3L EIF4B EIF4G2 EIF4H ENPP2 EPS15 FAIM2 FAM107A FAM171A1 FDFT1 FHL1 FKBP1A FTH1 GABBR1 GABBR2 GAPDH GAS7 GATM GDI1 GDI2 GFAP GHITM GJA1 GMFB GNAO1 GNAS GNB1 GOLGA7 GPM6A GPM6B GRAMD2B GRIA2 HNRNPA2B1 HNRNPD HNRNPDL HSP90AA1 HSP90AB1 HSPA12A HSPA2 HSPD1 HSPH1 HTRA1 IGFBP5 IL6ST ISCU ITGAV ITM2C ITPK1 KIAA0513 KIF1B KIF5C KLC1 KPNB1 LAMP2 LANCL1 LARP1 LDB2 LDHA LDHB LMO3 MAP1A MAP1B MAP2K1 MAP4 MAP4K4 MAPK8IP3 MARCKSL1 MAT2A MBNL2 MDH1 MLLT11 MOAP1 MT2A MTCH1 MYH10 NACC2 NARS1 NCAM1 NCDN NDFIP1 NDRG2 NDRG3 NDRG4 NDUFB5 NDUFB8 NDUFS5 NEBL NEFL NFIB NISCH NPTN NRCAM NREP NSF NTRK2 NUAK1 OAZ1 OGT OLFM1 PAFAH1B1 PAQR6 PCBP2 PCMT1 PFKFB3 PFN2 PGRMC1 PIK3R1 PIP4K2A PJA2 PKP4 PLCB1 PLEKHB1 PLP1 PMP2 PPP2CB PPP2R2B PPP3CB PPT1 PRDX6 PREPL PRKCA PRKCB PRNP PSAP PTGDS PTP4A2 PTPRD PTPRZ1 PUM1 PURA RAB31 RAB6A RAB7A RAP2A RBM39 RCAN2 REEP5 RERE RGL1 RGS5 RHOA RHOQ RPL14 RPL24 RPS15A RPS23 RPS25 RPS28 RPS6 RTN1 RTN3 RTN4 SARAF SAT1 SCAMP1 SCD SCG5 SDCBP SERINC1 SERINC3 SERPINE2 SF3B1 SH3GL2 SHTN1 SIRPA SLC12A5 SLC17A7 SLC1A3 SLC25A3 SLC25A5 SNAP25 SNAP91 SNCA SOD1 SORBS1 SPARC SPCS1 SPOCK1 SPP1 SPTAN1 SRP9 SRRM2 SRSF5 STARD7 STAU1 STOM SUMO2 SUMO3 SYN1 SYNGR1 SYNJ1 SYT11 TCF4 TERF2IP TF THY1 TJP1 TMA7 TMBIM6 TMEM47 TMSB10 TMX4 TOMM20 TRIM8 TRIM9 TSPAN3 TSPAN7 TSPYL1 TSPYL2 TUBA1A TUBA1B TUBB2B TUBB4A TULP4 UBA1 UBB UBC UBQLN2 UCHL1 UFC1 VDAC3 VIM VSNL1 WAC WNK1 WSB2 YWHAB YWHAH YWHAQ ZFAND5 ZFP36L1 ZNF91

Column: jad-68-jad181085-s001.xlsx-Supplementary_table_1-Unnamed_1
Caption: DEGs identified is provided in Table 2. The complete DE results are provided in **Supplementary Table 1**  Supplementary Table 1  Click here for additional data file
Genes (854): ABCB9 ABI2 ABTB1 ACACB ACADM ACBD3 ACOT7 ACSS1 ACTB ACTR2 ACTR3 ACYP1 ADAM15 ADAM17 ADD3 ADGRG1 ADSS2 AFAP1 AGAP1 AHCYL1 AK4 AKAP11 AKAP12 AKTIP ALDH1A1 ALDH4A1 ALDH5A1 ALDH9A1 AMD1 ANAPC11 ANAPC4 ANK2 ANKRD12 ANKRD36B ANP32B ANTXR1 AP1G2 AP2S1 APLP1 APP APPL2 APTX AQP4 ARF4 ARGLU1 ARHGAP44 ARHGEF10 ARHGEF6 ARID4A ARID4B ARL2 ARL6IP1 ARL8B ARMC10 ARPC1A ARRDC3 ATF4 ATG12 ATL1 ATP1A2 ATP2B1 ATP2C1 ATP5F1B ATP5F1C ATP5PO ATP6V0A1 ATP6V0D1 ATP6V0E1 ATP6V0E2 ATP6V1A ATP6V1B2 ATP6V1F ATP6V1G2 ATRN AUTS2 B3GAT1 BAALC BASP1 BAZ2B BBS7 BCL2L2 BCLAF1 BEND6 BEX3 BEX5 BICD2 BIVM BMS1 BNIP3L BPTF BRD9 BRPF1 BRSK1 C1orf198 C1orf216 C2CD5 C5orf15 C6orf62 CA10 CACNA1A CACYBP CADM1 CALD1 CALM3 CALML4 CAMK2B CAMK2N1 CAMSAP2 CAP1 CAPNS1 CAPRIN2 CARNMT1 CASP2 CBLN1 CBR1 CCNB1IP1 CCND1 CCND2 CCND3 CCNL1 CCT6A CD164 CD44 CD47 CD81 CDC16 CDC42BPA CDC42EP4 CDK5R1 CDKN2AIP CEBPZ CELF2 CERS5 CFL1 CGGBP1 CGNL1 CHD7 CHGB CHIC1 CHLSN CHMP2A CHMP5 CHN1 CHN2 CHTOP CIAO1 CIPC CIRBP CLDND1 CMIP CNDP2 CNOT11 CNOT8 CNRIP1 CNTNAP2 COA3 COMMD1 COP1 COQ8A COX15 COX6B1 CPSF4 CRBN CREG1 CRNKL1 CSNK1E CST3 CSTB CTDSPL CTNNA1 CTNNB1 CUTA CWC15 CYB5R3 DAD1 DBT DCAF11 DCAKD DCTN2 DCUN1D5 DDAH1 DDIT4 DDX3X DENND11 DEXI DGUOK DIABLO DLG2 DNAJB14 DNAJB6 DNER DNM1L DOCK10 DPP6 DPYSL3 DST DTNA DUSP1 DUSP3 DUSP8 DYNC1H1 DYNC1I2 DYNLL2 DYNLRB1 ECHDC2 EDF1 EEF1G EEF2 EFEMP1 EFHD2 EGR1 EHD1 EIF1 EIF2A EIF2B5 EIF2S3 EIF3H EIF3L EIF3M EIF4B EIF4G2 EIF4G3 EIF4H ELK1 ELOB ENO1 EPDR1 EPM2AIP1 EPRS1 EPS15 ERC2 ERLIN2 ERP29 ESD ETFB ETNPPL ETV1 ETV5 EXOSC7 EZR F3 FAAP100 FAM107A FAM107B FAM131A FAM133B FAM13B FAM241B FAM53C FAN1 FAU FBLN1 FBXW11 FBXW7 FEM1A FEM1B FEZ1 FEZ2 FGF12 FGF9 FGFR3 FHL1 FKBP1A FKBP3 FLNB FLOT1 FOXK1 FOXN2 FOXN3 FRYL FUBP3 GABARAPL1 GABRG2 GALNT9 GARRE1 GART GASK1B GATM GCA GDI1 GDPD1 GFAP GFOD1 GGA1 GJA1 GJC2 GLOD4 GLUD1 GMCL1 GNAQ GNG3 GNL3L GNPTG GOLGA7 GOLGA8B GOLM2 GPBP1 GPD1L GPHN GPM6B GPR162 GPR37L1 GPRC5C GRAMD2B GRIA2 GRIN2C GRM4 GRSF1 GSTO1 GTF2H5 GTF2IRD2B GTPBP6 H1-0 HABP4 HACD3 HAGH HARS2 HBA2 HBB HDDC2 HECTD1 HIGD1A HINFP HLTF HMGB2 HMGN2 HNRNPA0 HNRNPAB HNRNPC HNRNPDL HNRNPH1 HNRNPK HNRNPR HNRNPU HNRNPUL2 HSD17B12 HSP90AB1 HSP90B1 HSPA13 HSPA1B HSPB8 HTRA1 IDH3A IDH3B IFI27 IFI27L2 IFI6 IFIT1 IFITM2 IFITM3 IFNGR1 IL11RA IL6ST IMPACT INPP5F IP6K1 ISCU ITGAV ITM2C JAM2 KARS1 KAT2A KAT6A KATNBL1 KAZN KBTBD2 KCND2 KCNIP4 KCNMA1 KCNMB4 KCTD13 KCTD6 KDM2B KHDC4 KIAA0513 KIAA1549L KIF5A KIF5B KLF13 KLF2 KLHDC3 KLHL22 KLHL5 KPNB1 KRAS KRTCAP2 LAMP2 LANCL1 LARP1B LARP6 LCOR LDAF1 LEMD3 LIFR LIX1 LMO3 LMO4 LPAR1 LPP LRIG1 LRP3 LRRC37B LSM2 LZTFL1 MACROH2A2 MADD MAG MAGEE1 MAL MAOA MAP1A MAP1LC3A MAP2 MAP3K20 MAP4 MAP4K4 MAP4K5 MAPK9 MARCKS MARCKSL1 MARF1 MBNL2 MCFD2 MED13 MFGE8 MGAT1 MGST2 MLH3 MOBP MPRIP MRGBP MRPS16 MRPS21 MRPS22 MRPS6 MSI1 MSRA MSX1 MT3 MTCL1 MTMR12 MTMR3 MTUS1 MX1 MXRA7 MYL6 MYT1 NADK2 NAP1L5 NARS1 NAV2 NBPF14 NCALD NCKAP1 NCOA4 NCS1 NDFIP2 NDN NDRG2 NDRG3 NDUFA12 NDUFB10 NDUFB5 NDUFS5 NDUFS7 NDUFV2 NENF NICN1 NISCH NKIRAS1 NLK NME1 NME4 NMNAT2 NMT2 NNAT NNT NOL6 NOL8 NOP53 NPC2 NPEPPS NPTN NR3C1 NRCAM NRSN1 NSA2 NTRK2 NUAK1 NUDC NUFIP2 NUMA1 NUPR1 ODF2 OGFOD1 OGT OPHN1 OXR1 PABPC1L2B PACRGL PAFAH1B1 PAIP2 PALLD PALM PAMR1 PAQR6 PARP1 PAXBP1 PCBP2 PCDH9 PCMTD2 PDXP PDZD4 PEBP1 PELI2 PEX11B PFDN5 PFKFB3 PFN1 PHF1 PHF2 PHF20L1 PHGDH PKIB PKN2 PLCB1 PLOD2 PLP1 PLPP3 PLPPR5 PLS3 PMP22 PNMA1 PNMA3 POLB POLR2F PON2 PPCS PPM1A PPM1B PPM1G PPP1CC PPP1R3F PPP2CA PPP2CB PPP2R2C PPP6C PRCP PRDX1 PREPL PRICKLE1 PRKAA1 PRKACB PRKCA PRKCB PRMT2 PRPF8 PRXL2A PSAT1 PSIP1 PSMA6 PSMB1 PSMB6 PSMB7 PSMC1 PSMC3 PSMC5 PSMD14 PTBP3 PTEN PTGDS PTP4A2 PTPRF PURA RAB10 RAB21 RAB3IP RAB6B RAB7A RABGAP1 RACK1 RAD21 RAD51C RANBP3L RAP2A RASGRP1 RASL11B RBM12B RBM39 RBMX RBP1 RBPJ RC3H2 RCBTB1 RELN RERE RETREG1 REXO2 RGCC RGS11 RGS5 RHOA RIMS3 RNASE1 RNF114 RNF19A RNFT2 RNMT RNPC3 RO60 ROMO1 RPE RPH3A RPL10A RPL12 RPL14 RPL18 RPL18A RPL23A RPL24 RPL3 RPL30 RPL31 RPL35 RPL36AL RPL39 RPL7L1 RPLP2 RPS15A RPS16 RPS19 RPS2 RPS20 RPS27 RPS3A RPS4X RPUSD4 RRAGA RRBP1 RRM1 RWDD1 RYR3 SACM1L SAR1B SASH1 SC5D SCAMP1 SCD SCN2A SCRG1 SCRN1 SDCBP SDCCAG8 SDF2L1 SEC61G SEMA4D SEPHS1 SERINC1 SERINC3 SERPINA3 SEZ6 SF3A3 SF3B3 SFXN5 SGCE SGK1 SH3PXD2A SHMT2 SHPK SHTN1 SIAH1 SIPA1L2 SIRPA SKI SLC11A2 SLC12A2 SLC17A7 SLC18B1 SLC1A3 SLC1A4 SLC20A2 SLC22A17 SLC25A3 SLC2A3 SLC35A1 SLC35A5 SLC38A1 SLC38A2 SLC44A1 SLC48A1 SLC6A1 SLC6A17 SLMAP SLTM SMAP2 SMG7 SMIM14 SNCA SNRNP200 SNRNP35 SNRPA1 SNU13 SOD1 SOD2 SOX9 SPAG16 SPARC SPARCL1 SPCS1 SPIN1 SPINT2 SPOP SPSB3 SRF SRP14 SRP9 SRPRB SS18 SSU72 ST13 ST3GAL6 STMN4 SUGP2 SUMF2 SUMO2 SUZ12 SVOP SYNJ2BP SYPL1 SYT1 SYTL4 TACC1 TAF10 TAF11 TAF13 TAF15 TAF1D TAF7 TAOK1 TCEA1 TCEAL2 TCEAL4 TDP1 TERF2IP TFDP1 TGOLN2 THOC1 THRA TIAM1 TJP1 TLE4 TLE5 TM2D1 TM4SF1 TMBIM4 TMED7 TMEM14A TMEM158 TMEM178A TMEM179B TMEM258 TMEM59 TMEM69 TMEM9B TMOD2 TMSB10 TMT1A TMX4 TNRC6B TOMM22 TP53INP2 TPD52L2 TPM2 TPR TRAK2 TRAPPC3 TRIM4 TRIM41 TRIM8 TRIP12 TSC1 TSC22D2 TSC22D3 TSEN34 TSPAN9 TSR2 TTYH1 TUBA1B TUBA4A TUBB2B TUBB4A U2SURP UBA1 UBA52 UBAP2L UBE2G2 UBE3A UBE4A UBP1 UBR4 UBXN4 UCHL1 UFC1 UGP2 UHMK1 UNC45A UNC5A UNC79 URGCP USF2 USP3 USP32 USP48 UTP6 VEGFB VPS13A VPS13B VPS29 VPS53 WDR13 WDR26 WDR6 WDR7 WFS1 XKR6 XRCC6 YARS1 YBX1 YWHAG YY1AP1 ZBTB20 ZEB2 ZFP36L1 ZIC2 ZKSCAN8 ZMAT1 ZMAT2 ZMYM6 ZMYND11 ZNF146 ZNF207 ZNF223 ZNF226 ZNF266 ZNF337 ZNF473 ZNF483 ZNF540 ZNF577 ZNF789 ZNF830 ZNHIT3 ZRANB2 ZRSR2

Column: jad-68-jad181085-s001.xlsx-Supplementary_table_1-Unnamed_7
Caption: DEGs identified is provided in Table 2. The complete DE results are provided in **Supplementary Table 1**  Supplementary Table 1  Click here for additional data file
Genes (451): AARS1 ACADVL ACSL3 ACTG1 ADGRG1 ADGRL3 AHNAK AKT3 ALDH6A1 ALDOA ANKRD12 ANKRD40 APLP1 APLP2 APP AQP4 ARF3 ARF4 ARGLU1 ARL6IP1 ARPC1A ARPP19 ATL1 ATMIN ATP1A1 ATP1A2 ATP1B2 ATP2A2 ATP2B1 ATP2B2 ATP5F1B ATP5F1C ATP5MC1 ATP5MG ATP5PD ATP5PO ATP6V0A1 ATP6V0C ATP6V0D1 ATP6V0E1 ATP6V0E2 ATP6V1B2 ATP6V1C1 ATP6V1E1 ATP6V1G2 B2M BAALC BEX1 BEX4 BLCAP BNIP3L BTBD3 BTG1 CA11 CAB39 CACNA1A CACNA2D1 CAMK2B CAMK2G CAMK2N1 CAMSAP2 CAP1 CAPNS1 CASC3 CBX5 CCND2 CCNI CDH2 CDK2AP1 CDK5R1 CEP170 CETN2 CHGB CHN1 CHPT1 CIRBP CKB CLASP2 CLDND1 CLIP3 CLK1 CLTA CLTC CMC2 CNKSR2 CNN3 CNTN1 COX5A COX6B1 COX6C CPE CSDE1 CSNK2B CSRP1 CTNNB1 CUTA CXXC5 DAZAP2 DCTN2 DDX1 DDX24 DIRAS2 DKK3 DNER DNM1L DNM3 DST DTNA DUSP1 DYNLL1 DYNLL2 EFEMP1 EFR3A EFR3B EIF1 EIF4H EMC4 ENO2 ERC2 ETNPPL FAIM2 FAM171A1 FAM171B FBXW7 FDFT1 FEM1B FGF12 FKBP1A FXYD6 GABARAPL1 GABBR1 GABBR2 GABRB3 GABRG2 GALNT11 GAPDH GASK1B GATM GDI1 GFAP GHITM GJA1 GNAO1 GNAQ GNG3 GOLGA7 GOT2 GPM6A GPM6B GPR158 GRIN2A GSPT1 GUCY1B1 H1-0 H2AZ2 HAGH HIPK2 HIVEP2 HMGN2 HNRNPA2B1 HPCAL4 HSP90AA1 HSP90AB1 HSPA12A HSPH1 HYCC2 IDH3A IDS IFITM3 IPCEF1 ISCA1 ISCU ITGAV ITM2B KAT2B KCNJ10 KIAA1549L KIF1A KIF21A KIF5A KIF5B KIFAP3 KLC1 KLHDC3 KMT2C KMT2E KPNB1 LAMP2 LARP6 LDHA LIFR LONRF2 LRIG1 LRPPRC LSAMP LTAP1 MADD MAGED1 MAL MAP1A MAP2 MAP2K1 MAP4 MAPK3 MARCKSL1 MBP MDH2 MFSD6 MKRN1 MLLT11 MMD MOAP1 MOBP MORF4L1 MPRIP MRPL51 MRPS21 MT1E MT1F MT2A MTURN MYT1L NACC2 NAP1L1 NCALD NCAM1 NCAN NCDN NCKAP1 NDEL1 NDRG1 NDRG3 NDRG4 NDUFA12 NDUFB5 NDUFB9 NDUFS3 NDUFS5 NEBL NEFL NEFM NFIA NFIB NFKBIA NGRN NLK NMNAT2 NNAT NPTN NPTX1 NREP NRGN NRN1 NRSN1 NRXN1 NRXN2 NRXN3 NSF NTRK2 NUAK1 NUCKS1 NUCLEOLIN OAZ1 OGA OGFRL1 OGT OLFM1 OXR1 PABPC1 PAFAH1B1 PAIP2 PALM PAQR6 PARK7 PCBP2 PCLO PCP4 PEG3 PEX11B PFKFB3 PFN2 PGK1 PIN1 PINK1 PIP4K2A PJA2 PLEKHB2 PLPP3 PMP2 PNISR PNRC2 POMP PON2 PPIA PPP1CB PPP1CC PPP2CB PPP2R2C PPP3CB PPP6C PPT1 PRDX1 PRDX5 PRDX6 PREPL PRKACB PRKCZ PRNP PSMB6 PSMD1 PTGDS PTP4A2 PTPRF PTPRZ1 PURA QKI R3HDM2 RAB11FIP2 RAB2A RAB31 RAB6A RALGAPA1 RAP1GAP RAP2A RC3H2 RCAN2 RERE RHBDD2 RHOBTB3 RHOQ RIMS3 ROCK2 RPH3A RPL15 RPL19 RPL29 RPL35A RPL39 RPL8 RPS14 RPS15A RPS18 RPS19 RPS25 RPS27 RPS27A RTN1 RTN3 SAR1A SARAF SAT1 SCG3 SDHA SDHC SELENOT SERINC1 SERINC3 SET SFPQ SH3GL2 SHTN1 SIPA1L1 SKA2 SLC12A5 SLC17A7 SLC1A3 SLC25A18 SLC25A3 SLC25A4 SLC25A5 SLC38A2 SLC6A17 SLIRP SNAP25 SNAP91 SNCA SNX27 SOD1 SORL1 SOX2 SPARC SPARCL1 SPCS1 SPIN1 SPIRE1 SPP1 SPTAN1 SRP9 SRRM2 STARD7 STMN2 STOM SUMO3 SYT1 SYT11 TAGLN3 TBCB TERF2IP THRA TIAM1 TMA7 TMEM130 TMEM144 TMEM178A TMEM47 TMEM59 TMOD2 TMSB4X TMX4 TOMM20 TPM3 TRIM2 TRIM8 TRIP12 TSC22D1 TSPAN7 TUBA1A TUBB TUBB2A TUBB2B TXNIP UBA1 UBA52 UBE2E2 UBE2K UBL5 UBP1 UBQLN1 UQCRFS1 USP7 VDAC3 VIM VPS13C VSNL1 VXN WAC WDR47 WDR7 WSB1 WSB2 WTAP XRCC5 XRCC6 YBX1 YWHAB YWHAG ZFP36L1 ZFP36L2 ZNF292 ZNF706 ZYG11B

Column: jad-68-jad181085-s001.xlsx-Supplementary_table_1-Unnamed_13
Caption: DEGs identified is provided in Table 2. The complete DE results are provided in **Supplementary Table 1**  Supplementary Table 1  Click here for additional data file
Genes (1699): A2M AACS AAK1 AARS1 AASDHPPT ABCC5 ABHD17A ABHD17B ABI1 ABLIM1 ACACA ACAT1 ACBD5 ACLY ACO2 ACOT7 ACP1 ACSBG1 ACSL6 ACTG1 ACTN1 ACTR10 ACTR1A ACTR2 ACVR1B ADAM22 ADAM23 ADAP1 ADCY1 ADD1 ADGRB2 ADGRG1 ADGRL1 ADI1 ADRB1 AFF1 AFTPH AGAP3 AGPAT1 AGPAT3 AGT AIDA AIF1L AK1 AK3 AKAP1 AKAP12 AKR1B1 AKTIP ALDH2 ALDH5A1 ALDOA ALDOC ALKBH5 AMER2 AMPD2 AMPH AMZ2 ANAPC16 ANAPC5 ANGEL2 ANK2 ANKFY1 ANKRD11 ANKRD12 ANKRD17 ANKRD36B ANKRD40 ANP32B ANTXR1 ANXA11 AP1M1 AP1S2 AP2A2 AP2S1 AP3M2 APC APEX1 APLP2 APMAP APOE APOLD1 APOO ARB2A ARFGEF2 ARFGEF3 ARHGAP1 ARHGAP23 ARHGAP26 ARHGAP32 ARHGAP35 ARHGEF2 ARHGEF3 ARHGEF6 ARID5B ARL6IP4 ARL8B ARNT2 ARPC1A ARPC3 ARPC5 ARRB1 ASH1L ASNS ASPHD1 ASTN1 ATF6 ATF7IP ATG12 ATG3 ATL1 ATP1A1 ATP1B3 ATP2A2 ATP2B1 ATP2B2 ATP2B3 ATP5F1A ATP5F1B ATP5F1C ATP5F1D ATP5MC2 ATP5MC3 ATP5MG ATP5PB ATP5PF ATP5PO ATP6V0B ATP6V0E1 ATP6V1B2 ATP6V1C1 ATP6V1E1 ATP6V1H ATP8A2 ATPAF1 ATRNL1 ATXN10 ATXN7L3B AZIN1 B2M B3GAT1 B3GAT2 B4GALT6 BAALC BABAM1 BAIAP2 BASP1 BBIP1 BBLN BBX BCAP31 BCAS1 BCAS2 BCL11A BCL6 BEND6 BEX4 BHLHE40 BLCAP BLTP2 BMPR1B BOLA3 BORCS7 BPNT2 BPTF BRD2 BRD4 BRI3BP BRK1 BSN BTBD6 BTBD8 BTG1 C11orf58 C12orf57 C15orf61 C19orf12 C1QBP C1orf115 C1orf198 C1orf216 C1orf52 C21orf91 C2CD2 C3orf70 C5orf24 C6orf62 CABLES1 CABP1 CACNA1A CACNA1B CACNA1E CACYBP CADPS2 CALD1 CALN1 CAMK2A CAMK2B CAMK2G CAMLG CAMSAP2 CAMTA1 CAPNS1 CAPRIN1 CAPRIN2 CARNS1 CASC3 CASD1 CASKIN1 CAST CBFA2T2 CBLN2 CBX1 CBX4 CCAR1 CCDC152 CCDC28A CCDC3 CCDC85B CCDC92 CCK CCNH CCNI CCP110 CCT2 CCT3 CCT4 CCT7 CCT8 CD200 CD24 CD46 CD59 CD81 CD99L2 CDC16 CDC27 CDC40 CDC42 CDC42BPA CDC42SE2 CDH18 CDH2 CDK13 CDK14 CDK2AP1 CDK5 CDK5R1 CDK5RAP3 CDO1 CEBPB CEBPD CELF2 CELF4 CELSR2 CEND1 CEP126 CEP170B CEP350 CETN2 CFAP20 CFL1 CFL2 CGNL1 CHCHD2 CHD4 CHD5 CHD9 CHERP CHGA CHL1 CHMP4B CHMP5 CHN1 CHORDC1 CHP1 CHRM3 CIPC CIRBP CKAP5 CKB CLASP1 CLASP2 CLCN7 CLDN10 CLDN11 CLDND1 CLIP1 CLIP3 CLIP4 CLK1 CLK4 CLNS1A CLOCK CLSTN1 CLTA CLTB CLTC CMBL CMIP CMPK1 CMTM4 CNDP1 CNDP2 CNKSR2 CNN3 CNOT2 CNP CNPY2 CNRIP1 CNST CNTN1 CNTN2 CNTN3 CNTNAP1 COA3 COA5 COBL COL4A5 COL6A1 COMT COPB1 COPS2 COPS4 COPS5 COPS6 COPZ1 COQ9 COX5B COX6A1 COX6B1 COX6C COX7B COX8A COXFA4 CPE CPEB4 CPLX1 CPLX2 CPNE2 CRACDL CRBN CREBRF CREG1 CREG2 CRELD2 CRMP1 CRTAC1 CRTAP CRYAB CRYM CSNK2B CSRNP3 CSRP1 CST3 CSTPP1 CTBP1 CTNND2 CTSB CTSF CTSH CUL1 CUL3 CUTA CUX1 CWC15 CWC27 CXADR CXXC1 CYB5R3 CYBRD1 CYC1 CYRIA CYRIB DAAM1 DAAM2 DAD1 DAZAP1 DAZAP2 DBT DCTN3 DDIT4 DDOST DDX1 DDX17 DDX5 DDX6 DEF8 DEGS1 DENND4B DENND5A DENR DHCR24 DHX36 DIABLO DICER1 DIP2B DLC1 DLD DLGAP2 DMAC1 DMXL2 DNAJB14 DNAJC1 DNER DNM1 DNM1L DNM3 DOCK10 DPP6 DPP8 DPYSL3 DTD1 DTNA DTX3 DUSP3 DUSP8 DUT DYNC1I1 DYNC1I2 DYNLL1 DYRK1A DZIP3 ECHDC1 ECHS1 EEF1A2 EEF1D EFEMP1 EFHD1 EFNB3 EFR3A EFR3B EHD3 EI24 EID1 EIF2A EIF2AK1 EIF2AK2 EIF2S2 EIF2S3 EIF3B EIF3D EIF3E EIF3F EIF3H EIF3I EIF3J EIF3K EIF4G2 EIF4H EIF5 EIF5B ELAVL2 ELAVL3 ELAVL4 ELFN2 ELL2 ELOB ELOC ELP1 EMC2 EMC4 EMC7 ENC1 ENO1 ENO2 ENOPH1 ENPP2 ENSA ENTPD6 EPAS1 EPB41L1 EPB41L3 EPC1 EPHA4 EPRS1 ERBIN ERH ERICH3 ERLEC1 ERMN ERP29 ETNPPL EWSR1 EXOC1 EXOC5 EXOC7 EXOSC6 EZR FABP7 FAM131A FAM13A FAM161B FAM162A FAM168A FAM169A FAM217B FAM220A FASTK FAT3 FBXL17 FBXL3 FBXO11 FBXO33 FBXO34 FBXO41 FBXW12 FDFT1 FERMT2 FEZ1 FGF1 FGF12 FGF14 FGFR1OP2 FGFR2 FGFR3 FH FIBP FIS1 FKBP5 FLRT3 FMNL2 FNIP2 FOXG1 FOXP1 FRMD5 FSD1 FSTL1 FTH1 FTL FTO FUNDC2 FUS FXR1 FXYD6 FZD3 GAB2 GABARAP GABARAPL1 GABARAPL2 GABBR1 GABBR2 GABRA1 GABRA2 GABRA4 GABRB2 GABRB3 GABRG2 GAD1 GAK GALC GALNT17 GALNT2 GAPDH GAS2L1 GAS6 GASK1B GDE1 GDI2 GET1 GFAP GFOD1 GGCT GHITM GJB6 GLCCI1 GLG1 GLO1 GLRX GLRX2 GLS GLTP GNAI1 GNAI3 GNAO1 GNAS GNB2 GNB5 GNG7 GOLGA7 GOLM1 GOLPH3 GOSR1 GOT1 GOT2 GPATCH8 GPD1L GPI GPM6B GPRASP1 GPX1 GPX3 GPX4 GRAMD1B GRAMD2B GRHPR GRIA1 GRIA2 GRIA3 GRK3 GRM5 GRSF1 GSTA4 GTF3A GTF3C1 GUCY1A1 GUCY1A2 GUCY1B1 GUK1 H2AZ2 HACD3 HADHA HADHB HAGH HAPLN4 HDAC11 HDDC2 HDGF HECA HEY1 HHIP HIF1A HIP1R HIPK1 HIPK2 HLA-DPA1 HLF HLTF HMBOX1 HMGN2 HNRNPDL HNRNPL HNRNPR HNRNPU HNRNPUL2 HOMER1 HOPX HP1BP3 HPCAL1 HPF1 HS3ST4 HSD17B4 HSDL2 HSP90AB1 HSPA12A HSPA9 HSPH1 HTATSF1 HTR2A HTRA1 HUWE1 HYCC2 ID2 IDH3G IDS IFIT1 IFITM1 IFITM2 IFNGR2 IFT20 IFT22 IFT25 IGFBP5 IGIP IK IL17D IL6ST IMMT IMPA1 IMPDH2 INA INPP1 INPP5F IPCEF1 IPO13 IPO5 IRAG1 IRF2BP2 ITFG1 ITGB5 ITM2B ITM2C ITPK1 ITPKB ITPR1 ITPRID2 ITSN1 JAZF1 JMY JPH3 JPH4 JUND KALRN KANSL1 KANSL3 KAT2B KAT6A KAT6B KATNAL1 KATNB1 KBTBD11 KBTBD2 KCNA1 KCNA2 KCNC1 KCND3 KCNIP4 KCNJ3 KCNJ4 KCNJ9 KCNMA1 KCNQ2 KCNQ5 KCNS1 KCTD12 KDELR1 KHDC4 KHDRBS1 KHDRBS3 KHSRP KIAA0513 KIAA0930 KIAA1549L KIDINS220 KIF1A KIF1B KIF3B KIF3C KIF5A KIF5B KIFAP3 KIFBP KIFC2 KLC1 KLC2 KLHDC10 KLHL2 KLHL7 KMT2A KMT2E KMT5B KNDC1 KPNA5 KPNA6 KPNB1 KSR1 KSR2 L1CAM LAMP1 LANCL1 LANCL2 LCMT1 LDHA LEMD3 LEPROT LGALS1 LGALS8 LGI1 LHX2 LINGO1 LIPA LMBRD1 LMBRD2 LMTK2 LNPEP LNX1 LONRF2 LPAR1 LPCAT4 LPIN1 LPP LRATD1 LRIG1 LRPPRC LRRC37A2 LRRC8A LRRC8B LRRFIP1 LRRN3 LRRTM2 LSAMP LSM1 LSM11 LSM4 LSS LTAP1 LUC7L LUC7L3 LUZP1 LYSMD2 LZTS3 MACF1 MACROH2A1 MADD MAGED1 MAGED2 MAGEE1 MAGEH1 MAGT1 MAL MAN2A1 MANBAL MAP1A MAP1B MAP1LC3B MAP2K2 MAP3K2 MAP3K5 MAP7 MAP7D2 MAPK1IP1L MAPK8IP3 MAPRE1 MARF1 MARK4 MAST3 MAST4 MAX MBD3 MBD4 MBNL1 MBNL2 MCF2L MCL1 MDH1 MDH2 MDM4 ME2 MEA1 MED13 MED13L MEF2C MEGF10 MEGF8 MEGF9 METTL5 METTL9 MFF MGAT4A MGST1 MGST3 MIB1 MICAL2 MICOS13 MICU1 MICU3 MIF MIMS2 MINK1 MKKS MKNK2 MLH1 MLLT1 MLLT11 MLLT6 MMADHC MNT MOBP MORF4L1 MOSMO MPHOSPH6 MPHOSPH8 MRAS MRFAP1L1 MRPL18 MRPL3 MRPL33 MRPL57 MRPS21 MRPS6 MSI2 MSMO1 MSRB2 MT-ND2 MT1G MT1H MT1HL1 MT1X MT2A MT3 MTMR12 MTRR MTUS1 MTX3 MVB12B MYBPC1 MYL12B MYL6 MYL6B MYLIP MYO5A MYO6 MYO9A MYRF MYT1L N4BP1 N4BP2L2 NAA20 NAA60 NACC2 NALF1 NAP1L2 NAP1L5 NAPB NAV2 NAV3 NBEA NBR1 NCALD NCAN NCDN NCKIPSD NCOA1 NCOA4 NDFIP2 NDN NDRG1 NDRG2 NDRG4 NDUFA1 NDUFA10 NDUFA12 NDUFA2 NDUFA3 NDUFA5 NDUFAB1 NDUFB4 NDUFB5 NDUFB9 NDUFS3 NDUFS5 NDUFV1 NDUFV2 NECAP1 NEDD8 NEFH NEFL NEGR1 NELL2 NEMF NFASC NFE2L2 NFIA NFIB NFIC NFKBIA NHP2 NICOL1 NIPA1 NIPSNAP2 NKAIN3 NKTR NLN NME1 NNAT NOP58 NOTCH2 NPAS3 NPTX1 NPTX2 NR1D2 NR2C2 NR3C1 NR3C2 NRBP2 NRDC NRGN NRN1 NRSN1 NRXN1 NRXN3 NSA2 NSD3 NSF NSG2 NTRK2 NUCKS1 NUDT21 NUFIP2 NUMBL OAZ2 ODC1 OGT OLIG1 OMG OPCML OPHN1 ORAI2 ORMDL1 OSBPL6 OSBPL9 OTUB1 OXCT1 P4HTM PAAF1 PABPC1 PACSIN2 PADI2 PAFAH1B1 PAIP1 PAIP2 PAK3 PAPOLA PAPSS1 PAQR6 PARK7 PARP1 PBX1 PCBP1 PCBP2 PCDH7 PCDH9 PCGF5 PCNT PCP4 PCSK1 PCSK1N PCSK2 PDCD10 PDE1A PDE2A PDE4A PDE4B PDE4DIP PDE8B PDK3 PDK4 PDP1 PDPK1 PDZD11 PDZD2 PEAK1 PEG10 PFDN2 PFKFB3 PFKM PFKP PGAP4 PGF PGK1 PGM1 PGM2L1 PGP PHACTR4 PHB2 PHF1 PHIP PHPT1 PHYHIPL PI4KA PI4KB PICALM PIK3CB PIK3R1 PIK3R2 PIK3R3 PINK1 PIP4K2B PITPNC1 PITRM1 PKN2 PKP4 PLA2G12A PLCB1 PLEKHA2 PLEKHA3 PLEKHB2 PLEKHH1 PLK2 PLP1 PLPBP PLPP1 PLPP3 PMP22 PNISR PNKD PNMA2 PNMA8B PNRC2 POGK POGZ POLR2G POLR2I POLR2L POMP PON2 PPDPF PPFIA1 PPIB PPIG PPM1B PPM1H PPME1 PPP1CC PPP1R11 PPP1R16B PPP1R7 PPP1R9A PPP2CB PPP2R1A PPTC7 PRCP PRDM2 PRDX1 PRDX3 PRDX5 PREX1 PRICKLE1 PRKACB PRKAR2B PRKCA PRKCE PRKCI PRKCSH PRNP PRPS1 PRR11 PRR18 PRRC2B PRUNE2 PRXL2B PSD2 PSD3 PSIP1 PSMA1 PSMA7 PSMB3 PSMB5 PSMB6 PSMB7 PSMC1 PSMC2 PSMC5 PSMD10 PSMD12 PSMD4 PSMD6 PSMG2 PTAR1 PTGDS PTGES3 PTMA PTOV1 PTPN5 PTPRA PTPRF PTPRN2 PTPRO PUF60 PUM2 PURA PURB PURG QDPR QNG1 R3HDM2 R3HDM4 RAB11FIP2 RAB13 RAB14 RAB22A RAB2B RAB30 RAB3A RAB3C RAB6A RAB8B RABAC1 RAC1 RAI1 RALBP1 RALGAPA1 RALGAPB RALGDS RALYL RAP1GAP RAP2A RAPGEF2 RAPGEF4 RASA2 RASAL2 RASD1 RASEF RASGEF1A RASSF2 RBFOX1 RBFOX3 RBM17 RBM25 RBSN RBX1 RC3H2 RCAN2 RCN2 RCOR3 RDX RECK REPIN1 REPS1 REPS2 RERE RETREG2 RETREG3 REV1 RFC5 RFTN1 RFX4 RGCC RGMA RGS4 RGS7 RHBDD2 RHEB RHOA RHOBTB3 RHOQ RICTOR RIMS2 RIMS3 RING1 RIOK3 RIPOR1 RLIG1 RLIM RNF10 RNF114 RNF13 RNF141 RNF145 RNF157 RNF19A RNF34 RNF6 RNPC3 RNPS1 ROGDI RORB RPH3A RPL14 RPL15 RPL18 RPL19 RPL23A RPL28 RPL29 RPL3 RPL30 RPL31 RPL34 RPL35 RPL36AL RPL7 RPL8 RPL9 RPLP0 RPLP1 RPN2 RPRD1A RPS14 RPS16 RPS18 RPS2 RPS23 RPS25 RPS27A RPS3 RPS4X RPS5 RPS6KA5 RRAGA RSF1 RSL24D1 RSRP1 RTL8C RTN1 RTN2 RTN3 RTRAF RUBCN RUSC1 RUSC2 RYBP S100B SACS SAFB2 SAMD4A SAP18 SAR1A SASH1 SATB1 SATB2 SBNO1 SCAF11 SCAMP1 SCAMP5 SCARB2 SCD5 SCG3 SCN1A SCN1B SCN2A SCN3A SCN4B SCN8A SCOC SCRG1 SCRN1 SDC4 SDHC SEC14L1 SEC24B SEC31A SEC62 SELENOP SELENOT SEMA4C SERBP1 SERINC1 SERINC5 SERP2 SERPINI1 SESN1 SESTD1 SEZ6L SF1 SF3B2 SF3B5 SGCB SGSM2 SH3BGRL SH3GL2 SH3GL3 SH3PXD2A SHANK2 SHANK3 SIN3B SIPA1L1 SIPA1L2 SIRT2 SLC12A5 SLC12A6 SLC17A7 SLC1A3 SLC25A12 SLC25A16 SLC25A18 SLC25A23 SLC25A3 SLC25A4 SLC25A5 SLC2A13 SLC30A9 SLC35B4 SLC35E1 SLC35F1 SLC38A2 SLC39A10 SLC39A6 SLC39A9 SLC44A1 SLC48A1 SLC4A4 SLC4A8 SLC5A3 SLC66A2 SLC6A1 SLC6A8 SLC7A14 SLC8A1 SLC9A6 SLIRP SMAD5 SMAD9 SMAP1 SMARCC2 SMCR8 SMIM13 SMOX SMYD2 SNAP25 SNAP91 SNPH SNRNP25 SNRPD2 SNRPE SNU13 SNX27 SOCS7 SOD1 SORL1 SORT1 SOWAHA SOX10 SOX9 SPARCL1 SPATS2L SPCS1 SPCS3 SPEN SPG11 SPG21 SPOCK1 SPOCK3 SPOP SPP1 SPPL3 SPSB3 SPTLC1 SRGN SRI SRP68 SRP72 SRP9 SRPK2 SRRM1 SRRM2 SRRT SRSF4 SRSF6 SRSF8 SSBP3 SSPN SSR1 SSR4 SSU72 SSX2IP ST8SIA3 STAM STAU1 STEAP2 STK24 STK35 STK4 STMN2 STMN4 STOM STOML1 STOX2 STRAP STRBP STX12 STX1A STX1B STXBP5 SUCLA2 SUCLG1 SULF2 SULT4A1 SUMO2 SUPT16H SURF4 SV2C SVIP SYN1 SYN2 SYNJ2 SYNM SYNPR SYT1 SYT11 SYT13 SYT4 TAF6 TAF7 TAFA5 TAGLN3 TALDO1 TANC2 TAOK3 TAPT1 TARDBP TASOR TAX1BP1 TBCB TCEA1 TCEA2 TCEAL1 TCEAL7 TCEAL9 TCF4 TECR TEF TENT4B TERF2IP TEX2 TF TFG THAP12 THRB THY1 THYN1 TIMM8B TIMMDC1 TIMP3 TJAP1 TJP2 TKT TLE1 TM2D3 TM9SF2 TM9SF3 TMCO1 TMED10 TMED4 TMEM126B TMEM132B TMEM144 TMEM14A TMEM14B TMEM151B TMEM158 TMEM178B TMEM181 TMEM205 TMEM245 TMEM41B TMEM59 TMSB4X TMT1A TMTC1 TMX2 TNIK TNK2 TNPO1 TNPO2 TNRC6A TNRC6B TNS1 TNS3 TOLLIP TOMM5 TOP1 TP53BP2 TP53INP2 TPD52L1 TPPP TPR TPRG1L TRA2A TRAK1 TRAK2 TRAPPC4 TRIM37 TRIM44 TRIM8 TRIP12 TRMT112 TRMT5 TRPS1 TSC1 TSC22D2 TSG101 TSN TSPAN13 TSPAN3 TSPAN31 TSPYL4 TSPYL5 TTBK2 TTC14 TTC17 TTC19 TTC7B TTLL7 TUB TUBA1A TUBA1B TUBA1C TUBA4A TUBB TUBB2B TUBB3 TUBB4A TUBB4B TUFM TXN TXNIP TXNL4A TXNRD1 TYRO3 U2AF1 U2AF2 UBA1 UBA52 UBC UBE2E1 UBE2E2 UBE2I UBE2K UBE2N UBE2QL1 UBE2W UBE2Z UBE4B UBL5 UBQLN2 UBXN2A UBXN4 UCHL1 UFC1 UFM1 UGP2 UHMK1 UNC13A UNC50 UNC5A UQCR10 UQCRB UQCRC1 UQCRC2 UQCRFS1 UROS USO1 USP11 USP16 USP25 USP31 USP34 USP4 USP7 VAMP1 VAMP3 VAMP7 VAPA VAPB VBP1 VDAC1 VDAC2 VDAC3 VIM VMA21 VOPP1 VPS28 VPS35 VPS37C VPS41 VPS50 VSNL1 VSTM2A VTI1B WAC WASF2 WASF3 WBP11 WDR6 WDR7 WDR82 WDR83OS WDTC1 WIPF2 WIPF3 WTAP WWP1 XPO1 XRCC5 XRCC6 YBX3 YWHAG YY1 ZBED5 ZBTB16 ZBTB33 ZBTB38 ZBTB4 ZBTB44 ZBTB7A ZC3H13 ZCCHC17 ZDHHC17 ZEB2 ZER1 ZFP36 ZFP36L1 ZFR ZMAT2 ZMAT3 ZMIZ1 ZMIZ2 ZMYND11 ZMYND8 ZNF148 ZNF160 ZNF24 ZNF281 ZNF292 ZNF302 ZNF365 ZNF397 ZNF410 ZNF451 ZNF512 ZNF638 ZNF652 ZNF706 ZNF721 ZNF791 ZSWIM6 ZSWIM8 ZYG11B
